Source: Rummagene, which extracts columns of genes from supplementary tables. Genes are given as human symbols even where the study used another organism, and not in the table's order.

Genes (1247): DPY19L1, HIPK3, KCNC4, VPS13D, HIPK1, CDC14A, OCLN, OGA, VGLL3, NEDD4, ZKSCAN8, JMJD1C, TMEM44, NPPB, ANKRD36C, ZNF550, NFAT5, SLC38A1, GPATCH2L, PAX8, GJC1, FLVCR1, ZNF260, KIAA1217, PTPN11, ZNF638, PLAU, ELL2, KMT2C, EIF2AK3, ADAM12, SLC60A2, DENND1B, GNPTAB, RNMT, GPR137C, PLXNA3, CYLD, PRDM15, SPPL2A, KIAA1549, NUP153, MAPK6, LRCH3, COL4A5, NAV1, TTC3, ZFP30, RGS17, NIN, ZNF699, PRICKLE2, GPRC5A, KMT2D, CCP110, LRP8, GET1, OSBPL8, ZBTB10, LENG8, CMTR2, PIKFYVE, TMEM154, JMY, BIRC6, KIF3C, KRIT1, SEC24A, SRGAP2C, FOXK1, KIF20B, CDK14, CDK17, TMEM217, FBN2, UTRN, LRRFIP1, SRCAP, RO60, GCSAM, RUNX2, GOLGA3, SNX30, ODF2L, HERC2, HMGA2, AKAP13, ALMS1, TRIM33, FBXO45, ZNF780B, VEGFC, NSD1, LYPD6, BRAF, YTHDF3, FAM76B, ABTB2, KLC1, IGF2R, AGO3, SPAST, L1CAM, UGGT2, WDR27, FMNL2, ASH1L, C6orf141, FGD4, RNF44, NAPG, TUG1, PIK3CB, QSER1, PRUNE2, NET1, TTPAL, RERE, MICALL1, HYCC1, RUNX1, ARFGEF1, RASGRP1, USP9X, RNF19B, ITPR2, ZDHHC20, TNS1, CHML, PBRM1, DYNC1H1, KLF6, ZNF407, PLEKHA8, MYADM, NOTCH2, TTN, ELF1, ZYG11B, LCOR, ZBTB21, WASHC4, KRABD2, C18orf54, SLC35A3, BTBD3, NPIPB3, ZSCAN30, HELZ, NEDD9, RC3H1, PHC3, PSME4, AP4E1, HOXA3, EXOC6B, ARAP2, NCEH1, ATR, GREB1L, ARHGAP29, REST, NBPF12, ZMAT3, USP48, OXSR1, ANKH, NFXL1, ANKRD13A, ZNF518B, AHNAK, TRAF1, ANGEL2, FER, WNK1, NHSL2, RAI14, RGMB, ASAP1, LIG4, USP24, KIF27, ZNF621, TSPAN14, HOOK3, ZNF791, KCTD9, SYNE2, F2R, RALGPS2, DHX33, NBPF15, TMOD3, COL12A1, OSMR, MDM4, CLDN12, ELK3, ROCK1, TNFRSF10A, PM20D2, BRD10, PAQR3, AKAP11, REV3L, MYSM1, TM9SF3, GLCE, SEMA3C, KIF1B, SYNJ2, KCNQ5, ABHD3, ANKRD1, ROR1, ZDBF2, MEX3B, SGMS2, SHPRH, KDM6B, ARHGAP42, ZNF644, CDKN2B, GSDMB, DENND3, DOCK1, CEP170, RASSF8, TMEM65, ATG14, STARD9, ZNF525, PRRC2C, TAF1, ANKRD50, TEX15, SMCHD1, AGO4, FBN1, CDC42, COL4A6, ZNF148, BIVM, PTPRE, LRIG2, BRCA2, APC, ABI1, ZFC3H1, PUS7L, ALG10B, NRIP1, ENPP4, SH3PXD2B, TNRC6A, FANCL, AHCTF1, DSC2, PSD3, ABL2, SELENOI, OTUD6B, SLC16A7, ARHGAP5, BCOR, FHDC1, TRDMT1, SRGAP2B, GPRC5B, ZNF451, GASK1B, WT1, CENPI, ASPM, CXCL8, MYLK, RAB27B, PPP2R5B, RAP2A, ERCC6L2, QKI, ST3GAL3, SVIL, POPDC1, LTN1, MYO5A, DENND11, TBX18, GXYLT1, C4orf46, SLC30A7, MRTFB, IBTK, TMEM185B, MTX3, USP53, SMARCA2, ADAMTS3, LUZP1, BCAT1, ENC1, RC3H2, KIF14, LNPK, PPP1R13L, RUBCN, ZNF529, SETD2, GTF2A1, SKIL, ATP11C, SLC5A3, SOX13, PKN2, HBEGF, NPC1, PTPN14, DPY19L4, RECQL, TBCEL, UHMK1, MTCL1, STRN, DIP2A, ARL5B, SPAG9, MICAL2, ATP2C1, OTUD3, PURB, ULK2, CHD9, LRP6, ARHGEF40, WSB1, INO80D, PPP1R12A, MORC3, DOCK9, DIAPH3, GK5, HIVEP2, MINDY2, INSIG2, UBN2, ZNF518A, ATP9A, GADD45A, CREB5, MGA, ATG2B, LIMD1, MKLN1, DYNC1LI2, NBPF9, LHFPL2, MAP3K21, TARBP1, ERBIN, KMT2E, ZC2HC1A, ARHGAP28, ZBTB38, SYTL2, ICE1, TRPC1, SEC24D, GSK3B, PPP1R12B, GDPD5, PJA2, PKD1, ZNF827, KIAA0753, KMT2A, AKAP9, MID1, CARD10, PTK2, JUN, SMC4, USP12, RBM26, FLNC, PRKAA1, ZNF37A, SLF2, PIEZO2, IQGAP3, CCDC9B, ACER3, NIPBL, TMTC3, RAB11FIP5, IL18BP, POLK, BACH1, PLCB4, LPGAT1, KIDINS220, DLGAP4, FAT1, SLC12A4, RAB3GAP2, MCAM, ZNF195, AFF4, ZNF708, CENPE, CCDC136, SOCS4, SLC30A4, SFT2D2, DPY19L3, DGKH, SBF2, BRCA1, ANOS1, CCDC93, GRB10, GLS, ASAP2, KLHL42, CORO1C, PANK3, PHLDB2, MTCL2, FGF7, DKK1, PDPK1, MIMS1, CSNK1G1, TNC, ANO8, ARFGEF2, TASOR2, REEP3, VANGL1, TBC1D12, CLIP1, PLAUR, KIF3A, TRIM2, SPIRE1, CLCN4, FASTKD1, BOD1L1, TEAD1, ARSI, RLIM, TIMP3, PIK3C2A, VPS13A, BICD1, SLC16A2, THBS2, TBC1D23, MBNL2, BLOC1S6, CHD7, RTN4, PLA2R1, CUL5, GNB3, USP14, RAPGEF2, DGKE, RHOQ, ABHD2, ACBD5, ZNF264, NLN, SETX, SPTAN1, BTAF1, SCAMP1, MYBL1, MTMR3, PHTF2, SYNGAP1, ANKIB1, ARHGEF12, CEP135, FEM1C, DDI2, CDKL5, TGFB2, XPO4, B4GALT6, GIT2, MAP3K2, ELMOD2, ATP13A3, EXOC5, UBA6, DUSP8, ABCC5, CCDC18, DCLK1, RALGAPB, KPNA3, ZNF514, SYNE1, ROS1, CD109, RAB30, IFFO2, KIF5B, MTMR6, LRRC58, TRERF1, MFSD6, TNFRSF9, ERICH1, RRM2B, MTUS1, ARHGAP12, RB1, MPP3, AAK1, FILIP1L, SAMD4A, RAB11FIP2, EGFR, SANBR, ZCCHC14, KIF5A, UBR4, MED13, RASA1, CCDC186, FOXO3, MIDEAS, ANTXR2, KLHL29, BACH2, EP300, SLAIN2, SLC35F5, FARP2, EXPH5, STC2, ZBTB44, TTLL7, ZDHHC17, PITPNM2, USF3, NLRP1, WWC2, ATF7, TET3, ZNF292, KNL1, AGL, SIPA1L3, CEP250, LYSMD3, ARHGAP26, UBASH3B, SCAF11, MACF1, CCSER2, MFAP3, CSPG4, CEP152, DUSP7, SERTAD2, ERCC6, MIGA1, ADNP, MET, ZNF84, NACAD, VPS13B, DOCK5, SCYL2, RNFT1, MEX3C, BAZ2B, ENAH, ITGA1, SHROOM2, ZBTB14, ACAP2, TGFBR2, PRKACB, AGO2, SLC7A11, NF1, HTT, SH3RF1, JUND, TAOK1, TTC14, ACVR1, RIPOR1, FRS2, RFX7, PRR5L, MOB1B, SEMA7A, TRAK2, CACNG8, BIRC2, CDIN1, ZDHHC21, UTP20, ETNK1, CAST, SEC23A, DCBLD1, RSKR, OSBPL3, JPH1, FAM171A1, TJP1, AZIN1, GPAM, CLIC4, CSNK1G3, SYT11, KRT80, PDLIM5, ROCK2, CDC42BPA, TTF2, PHACTR2, MON2, ATP11A, CNOT6, ATF3, NRP2, DST, GPR161, RNF38, NPIPB4, MTAP, CARNMT1, ZBTB41, TET2, GLI3, DUSP3, SLC41A2, PDP1, SEC24B, AKT3, MMGT1, MBNL1, DIP2B, ZNF805, TUT4, UBR1, PPFIBP1, CCDC14, RNF150, CAMK2A, THOC2, ZNF761, UBXN7, DNAJC3, KATNAL1, P3H2, UBE2H, FAM13B, DENND2A, DENND4A, KNTC1, ETS1, HCN4, FAABTP, RRAS2, POGLUT3, N4BP2, KIFAP3, TNFAIP1, EEF2K, MGLL, IQGAP1, SON, ERC1, DSG2, WDFY1, BTBD19, SAMD8, TNKS2, SPRED1, ZNF678, SPTLC2, EOGT, RANBP2, DPP4, PIK3CA, POU2F1, PALS1, ZNF611, VPS13C, DMXL1, CRYBG3, ZNF780A, STX1A, FAM199X, ANLN, TEP1, CLOCK, LAMA2, APPBP2, LCAT, LNPEP, ZBTB25, CPEB2, FKTN, ZZEF1, NHS, IRF2BP2, MAGI3, FAR1, PRR14L, LAMA3, SMC5, ZNF714, AFDN, DAAM1, DDAH1, F2RL1, YLPM1, ERLIN2, CCNYL1, CAMSAP2, WDR48, RIF1, TRAK1, CLN8, HSPG2, BRWD1, SLC12A2, BMPR2, ZNF81, DYRK2, UACA, TACC1, CLTC, TENM3, USP31, GAS2L3, ANKRD26, HECTD2, ZBED5, SLC22A3, SLC25A37, PMEPA1, DOP1B, GOLGA4, SERPINB2, PPIP5K2, GLIS3, STYX, KLF7, PDGFA, PGR, XPOT, PRAG1, EPN2, NKTR, FBXO3, OBSCN, RAB8B, HERC1, TAF4, LYST, NCKAP1, LMTK2, DCP2, WIPF2, KIAA0586, LAMC1, DCBLD2, DSC3, CNTNAP1, ZNF302, GOPC, STX2, ZNF106, EIF4EBP2, ITGB8, PNMA2, CHD1, TRAM2, SLK, MYO1B, CDCP1, BPTF, SMAD3, GNA13, HP1BP3, PLEKHA1, GOLGB1, ZBTB11, POU2F2, MICAL3, MYO6, RICTOR, NAB1, GFPT1, SKIC3, FGD6, CHST3, PAPSS2, IQSEC1, BDP1, HEG1, PABPC1L, PABIR2, ADCY9, ZMYM1, HSPB8, TASOR, MIB1, GOLGA8B, FCHO2, TCF7L2, LRIG1, ZNF654, RAPH1, ZNF268, SKAP2, RNF19A, ATL3, NBPF10, OXR1, UBR5, SUCO, ZC3H12C, ZNF107, ZBTB37, NR2C2, ATXN1, ALCAM, GNB4, SLC9A6, ABCA5, CRMP1, VKORC1L1, AHR, CPAP, SLC35B4, RARB, KANK1, USP45, TNFRSF19, PLCXD3, BNIP2, ARHGAP31, DOCK7, BMPER, FANCM, TMEM131, SMARCAD1, CEP170B, SGPP1, EVI5, NBEAL1, HUWE1, NEXN, RHOU, NBPF26, SACS, SLMAP, SPEG, CDK6, LOX, TRPM7, CASP8AP2, SLC35E3, CEP350, INHBA, FLNB, CENPF, WDR11, FRMD6, PTBP3, WDFY3, PLCXD2, LFNG, XPO1, LRP12, ATP11B, CMTM3, CD44, GPR180, MTMR9, SWAP70, CEP192, NCOR2, ANO6, ADAMTS2, SYNJ1, PDGFB, C5orf24, LATS1, ZKSCAN1, LRRC37B, CEP97, MMS22L, PRKAB2, UVSSA, CD2AP, FAM219A, S100PBP, TTL, FRAS1, EEA1, SLC25A36, RNPC3, PKP4, LPP, TMEM181, MALT1, MANEA, DENND6A, SNX14, TRIM35, FOXN2, SASS6, PPP2R3A, SLC4A7, SCN8A, OSGIN2, GCC2, ZHX3, SHTN1, SSX2IP, GABBR1, KLF11, KMT2B, SS18L1, ZNF283, NCR3LG1, NR3C1, ADAMTS6, ARL10, MEF2A, LRRC37A2, MRTFA, SSH1, C22orf23, LONRF2, MUC16, LRATD2, DPYSL2, ANKRD36B, MARCHF6, SMURF2, HEATR1, FRYL, BLTP1, HECA, CMTM4, ENTPD4, RBMS2, PKD2, RB1CC1, NDST1, CREB3L2, PTAR1, HIPK2, ZHX1, USP37, USP34, CPD, ARID1A, ZFYVE16, MAP4K3, SRRM2, ITGA2, FBXL4, KANSL1L, ATRX, NSD3, ZMIZ1, OGT, AMPD3, LMBRD2, SLC7A1, AVL9, MAN1A1, MXRA5, STAM2, SMG1, CEP43, FGF5, NEMP1, CEP120, SLC22A5, PGM2L1, UBL3, VEZF1, BRWD3, CSGALNACT2, ARID2, ATM, CDC50A, RPS6KA3, FGF2, ZGRF1, GEN1, BICC1, CBL, PIEZO1, POLQ, KAT2B, PHLPP2, NBPF14, STRADA, TULP4, PLEKHG3, KIAA0232, IRS2, ITCH, CCDC82, HYCC2, XIAP, LPIN1, TANC2, ZNF704, ADAM19, CELSR1, PLXNB3, NCOA2, TRIP11, MN1, ANKRD12, APAF1, CYTH3, MED13L, EPG5, TMOD2, NBPF8, SOCS2, DDX17, SOS1, SYNGR3, ZNF623, FN1, VTI1A, TMEM41B, PPTC7, EFR3A, IRGQ, DPP8, LZTS3, LBR, MAP1B, MSANTD3, MYCBP2, LAMA5, RAB3B, CPLANE1, ABHD15, MAN2A1, SMAD5, HMBOX1, GLI2, RLF, ITGAV, RUFY2, ANKRD52, UBE2Q2, STARD13, CLIP4, PRKDC, ANKRD10, RSRP1, HERC4, RIN2, CCDC120, PTPN21, PHF10, DLG1, CPEB4, FBXO11, HECTD4, PPM1A, KLF13, UAP1, ZNF121, OXTR, PAWR, TUFT1, KDM1B, PAK2, ZNF697, CEP290, PAPPA, TNKS, TMEM245, PALLD, PHIP, SYNPO, RASA2, APPL1, ZNF587, SRSF10, ITSN2, BEND3, PLEC, PPM1B, PDZD2, MUC1, VCPIP1, UBR3, AHDC1, ZNF655, IL18, RBL1, MTSS1, DNAAF9, FANCB, HIVEP1, ASXL2, MARCHF1, PHF8, PEAK1, C2CD2, YTHDC2, TMEM170A, FOXJ3, BDKRB2, HECTD1, CLCN3, PLOD2, NIPAL1, BMAL2, KRT34, CSPP1, CCDC144A, CDC42BPB, SHC3, ZNF808, APBB2, TGFBR1, MAN1A2, ABLIM1, POMK, TTBK2, PDE5A, SMNDC1, ZFHX4, PDS5A, PCMTD1, EP400, KIF21A, TRIM66, PTPRK, DUSP4, MAFK, DYNC2H1, ADAMTS16, ZBTB4, FAM229A, MPDZ, ZYX, COL5A1, SGTB, ATP2B4, CCDC88A, LRP1, MAPK1, FEM1B, KRAS, GNG12, DUSP16, OTUD4, TSC22D2, SLC25A24, CAPRIN2, SENP7, DMXL2, C3orf52, TMF1, ANKLE2, MYOF, IREB2, RCOR3, N4BP2L2, ATP2B1, IGSF9B, TMEM87B, MAP3K7CL, TTC28, LOXL1, MED14, ATXN7, SRGAP2, FOXF1, MDN1, SREK1, RBM12B, SERPINE1, CAMK4, SETD7, NHLRC2, TRIO, ITGA6, PCF11, MYH9, EXOC8, AMMECR1L, SPIN4, SEMA3D, CIC, ZNF445, RHOBTB3, ETV3, ARHGAP32, DUSP1, LIMS1, BMPR1A, ZNF217, DNAJB14, ZNF70, LRRC8C, MAP4K5, AFF1, SPEN, DICER1, PACS1, PAN3, CREB3L1, MBOAT2, SPG11, ZNF507, GCNT1, TMEM161B, MYO9A, PRKAR2A, FAM91A1, ELK4, STARD4, ZNF300, GAN, EDEM3, ESYT3, ABI3BP, BTBD7, EVC, MYRF, CREB1
Column: pnas.2607561123.sd03.xlsx-91_OverlappingGenes-Unnamed_5

Genes (164): TUBB2A, JDP2, SPRY2, CEBPG, SOCS3, ZNF697, ITPRIP, LAMC2, UCK2, CPEB2, LGR4, WDFY2, CSRNP1, ADPRHL1, TRAF1, IL36RN, SEC14L2, LHFPL2, RUBCNL, ANKRD1, LRFN5, BMP2, PPP1R14C, ELOVL7, CDV3, HECTD2, SMAGP, GFPT2, RSPO3, SMTN, IRAK2, MICALL1, FAXC, PMAIP1, RASA2, SYT7, RAB32, HES4, NRG1, TNFRSF9, TUBB2B, ABTB2, KLF6, PPP1R3C, FAM219A, CLDN1, LIF, SERPINB2, SAMD4A, IL6R, SLC16A6, NFATC1, FOSL1, IL11, RFLNA, SERPINA9, RNF144B, ZNF469, INHBA, HSPB8, B3GNT5, SLC35E4, MMP3, MAP1B, NBPF12, LZTS3, RETREG1, BHLHE41, SLC35G2, ANGPTL4, FOSB, MMP1, CCL3L3, FOXF1, GEM, CLCF1, PLAUR, NKX3-1, PLK2, USP12, DUSP8, ALDH1A3, KCNK1, FGF5, CRMP1, ROS1, STX11, LIPG, HIPK2, KBTBD8, MMP12, PHLPP2, GK, QPCT, IL33, BDKRB1, FAM107B, JUN, BMPER, DUSP3, HBEGF, USP31, DAXX, ICOSLG, ATP13A3, DUSP5, GADD45A, CNNM4, ZBTB21, DNAAF1, MMP10, DUSP16, RRAS2, ARHGEF3, METRNL, TRIB1, MINAR1, C3orf52, JPH1, MAN1A1, ESM1, ARID5A, TNFSF15, KCNG1, C11orf96, FAM241A, IVL, TMEM217, TGFBR1, SPSB1, RCAN1, TRIM47, NAV2, SLC43A3, TNC, RGMB, EVA1A, TNFRSF10A, NEURL1B, RNF19B, RHCG, RAPH1, BHLHE40, USP36, MTSS1, FERMT1, CREB5, NEFM, AK4, C9orf72, IL1RN, DNAJB5, CCL20, CSF3, VEGFA, DUSP6, PARM1, LYPD3, PPP2R5B, TSLP, ASB1, SHB, SLC7A2, LRRC8C
Column: pnas.2607561123.sd04.xlsx-OverlappingGenes-184_common_elements_in_UP_IL1B_and_DN_CDD2728

Genes (261): COL4A1, ADM, LTB, GPC3, LAMA4, EDIL3, GNAS, MXRA5, TIMP2, F10, FGF7, SEMA4G, TIMP3, LAMA5, NRG1, PCSK9, PSPN, ITGB3BP, TNFSF13B, MEGF10, EGF, HSPG2, CSF2, ANGPTL4, WNT7B, TNFSF12, LAMA3, PSAP, SPON2, SHBG, PTHLH, NAMPT, HSPA8, LAMC2, APOE, ERFE, IL15RA, HGF, PSG5, UCN2, LGALS9, TGM2, DLL1, EFNB2, MPZ, TNFSF13, MELTF, SORBS1, INHBA, TGFB2, ANGPTL2, GRN, SERPINF1, DLL3, RARRES2, L1CAM, IL1B, LRPAP1, ANG, GDNF, TGFB3, RGMB, TGFB1, NCAM1, RSPO3, BDNF, MAML2, ADAM9, SERPINE2, SEMA7A, ARPC5, SEMA4F, BMP1, YBX1, BMP8A, LUM, SELPLG, SIRPA, PROS1, EFNB3, HRAS, FBN1, SEMA3D, FARP2, JAG2, PLTP, BGN, SPTBN2, MFAP2, EDN1, FAM3C, MYL9, LAMB1, NECTIN2, JAM3, RARRES1, PDCD1LG2, MMP7, REN, IL16, LAMB2, COL4A5, PDGFB, RPS19, PTDSS1, PDGFC, EFNB1, FABP5, CCN4, HSPA4, HLA-A, ALCAM, PTN, LGALS3, ADAM12, PLAT, A2M, TNFSF9, NGF, PKM, VIM, SEMA5A, NECTIN3, GPI, IRAK4, LTBP3, FST, VEGFB, WNT5A, INHA, IL11, IGF2, LAMA2, SEMA3F, LGALS1, HAS2, CSF1, APP, ADAM11, ADAM10, VCAN, BSG, ADM2, RTN4, LIN7C, COL14A1, SERPINE1, TLN1, PSG9, ICAM5, HBEGF, FN1, CALR, CIRBP, COL4A4, ANOS1, AFDN, HMGB1, FGF2, VCL, LAMC3, COL4A2, MMP12, THBS4, ANGPT1, JAG1, SPON1, FSTL1, LGALS3BP, THBS2, C5, GDF11, FBLN1, TXLNA, SPARC, CXCL10, PLAU, LRP1B, ADAM17, ACTR2, TIMP1, NUCB2, C3, THBS1, SLIT2, SPP1, ADAM23, SERPING1, ARF1, RIMS2, PSEN1, HSPA1A, DCN, WNT3, SPTAN1, SEMA3A, TFPI, FGF1, VWF, COL1A2, VEGFC, MMP1, COL1A1, MFAP5, ITGB2, IL24, COL6A2, COL5A3, TNC, CX3CL1, NID1, SFRP1, COL6A3, COL5A1, TG, COL6A1, CCN2, GDF15, DLL4, SDC2, ARF6, MFGE8, COL18A1, FADD, CGA, LAMB3, LTBP1, PENK, MDK, CCN3, EFNA5, AGTRAP, CD47, GAS6, COMP, TGS1, CD14, GNAI2, F8, CCN1, CLEC11A, SEMA4D, MUC1, CNTF, CD55, VEGFA, TNFSF10, AGRN, LAMA1, IL6, CALM1, GNB3, BMP2, ADAM15, SEMA4C, PIGF, CALM3, CXCL8, LMAN1, CXCL12, LAMC1
Column: pnas.2607561123.sd05.xlsx-LR_interactions_DESeq2_full-ligand

Genes (145): IL10RB, ITGB2, PLXND1, ADRB2, MAGED1, LPP, CD226, TNFRSF1A, ATP6AP2, CD9, LY96, RXRA, CD47, PTGER2, FZD2, CSF1R, S1PR2, LYVE1, PTPRJ, PLAUR, ESR1, CD81, SLC16A7, ITGA4, TNFRSF21, TMED5, KIDINS220, CD63, SCARF1, TFRC, TNFRSF10D, ACVR1, MRC2, ACKR3, PLXDC2, PLD1, STX4, SORT1, ITGA6, ADGRE5, ENG, NECTIN2, TGFBR1, NRP1, NOTCH2, EDNRB, HLA-DPA1, PDCD2, RACK1, ASGR1, IL6R, ABCA1, HRH1, CD151, COLEC12, GPNMB, TRADD, S1PR3, SCARB1, OGFR, FZD1, SLC16A1, ADGRE2, PLXNA3, RYK, TNFRSF14, TLR6, TLR1, CD82, RIPK1, RHBDF2, CADM1, SIGIRR, IGF1R, CD72, CD46, PLXNC1, TSPAN14, MCFD2, ITGB1, CD44, IGF2R, SLC1A5, CD40, BEX3, INSR, ITGA5, SIGLEC9, GPR84, SDC3, LAMP1, TLR7, ITGAV, TNFRSF1B, ACVRL1, LRP1, TNFRSF12A, RAMP1, RPSA, C5AR1, TNFRSF10B, BMPR2, LDLR, AMFR, SDC4, DIP2A, CCRL2, THBD, AXL, NETO2, NRP2, ITGB8, ERAP1, CLEC2D, EPHB2, MPZL1, ITGB5, SIRPA, SDC2, NCSTN, APP, CD69, ACTR2, SMAP1, ADCY7, TREM1, CLDN4, JMJD6, ANTXR1, NOTCH1, APLP2, PLXNB2, STX3, TLR4, F3, PTPRA, KCNN4, LRP10, FLT1, PLXNA1, PLD2, TGFBR2, NT5E, PTGER4, HLA-DPB1
Column: pnas.2607561123.sd05.xlsx-LR_interactions_DESeq2_full-receptor

Genes (14): LAMB3, TNFSF9, MMP12, FGF2, NRG1, MMP1, INHBA, CSF2, HGF, CXCL8, HAS2, HBEGF, CXCL10, C3
Column: pnas.2607561123.sd05.xlsx-LR_top_IL1B_induced-ligand

Genes (13): PLAUR, LRP1, HLA-DPA1, SDC2, NRP1, SDC3, CSF1R, HLA-DPB1, ITGB1, TLR4, ACTR2, CD81, CD44
Column: pnas.2607561123.sd05.xlsx-LR_top_IL1B_induced-receptor

Genes (14): VEGFA, IL1B, MMP1, INHBA, C3, PLAU, CXCL10, BMP2, LAMC2, NRG1, CSF1, CX3CL1, MMP12, HBEGF
Column: pnas.2607561123.sd05.xlsx-LR_top_JNK_suppressed-ligand

Genes (15): SIGIRR, SIRPA, TLR4, CD44, ITGAV, ENG, NRP1, CD9, CD81, PLAUR, LRP1, HLA-DPB1, SDC4, CD46, ACTR2
Column: pnas.2607561123.sd05.xlsx-LR_top_JNK_suppressed-receptor

Paper: PMC13505988 (part 2 of 2)
